Paper: PMC7214931
Gene lists read by software from the paper's tables and supplementary files (Rummagene). Names were converted to human gene symbols, whatever the organism studied; row order is not kept.

Column: Table_3.XLSX-Sperm_genes-SYMBOL
Caption: sample were retained. After that, we obtained 1,036 sperm genes and 2,584 oocyte genes (**Supplementary Table S3**)  Target genes presented in sperm and oocyte  Click here for additional data file
Genes (853): AAMDC ACOT11 ACRV1 ACSBG2 ACTG1 ACTL7A ACTRT3 ACYP1 ADAD1 ADAM2 ADAM32 ADORA3 AGFG1 AGPAT3 AIF1 AIMP1 AKAP1 AKAP12 AKAP4 AKIRIN2 AKTIP ALLC AMZ2 ANAPC10 ANKEF1 AP2B1 APOO AQP9 ARF4 ARL14EP ARL14EPL ARL2BP ARL3 ARL4A ARMC10 ARMC12 ARPC2 ARPP19 ARRDC4 ART3 ASB11 ASB12 ASB17 ASB8 ASRGL1 ATAD1 ATG3 ATOX1 ATP1B3 ATP2C1 ATP5F1B ATP5F1C ATP5F1E ATP5MC2 ATP5ME ATP5MF ATP5MG ATP5MK ATP5PB ATP5PD ATP5PF ATP5PO ATP6V1C1 ATP6V1D ATP6V1F ATRAID ATXN3 B2M BAG1 BAG4 BANF2 BAZ2B BBIP1 BBS5 BBX BCAP29 BCL2L11 BCL2L14 BEX4 BLVRB BLZF1 BNIP3L BOLL BPIFA3 BRI3BP BRK1 BSPH1 BTBD1 BTF3 BTF3L4 BTG1 BZW1 CA2 CABS1 CABYR CALCOCO2 CALM2 CALM3 CALR CALR3 CAPNS1 CAPZA1 CAPZA3 CAPZB CATSPERH CCAR1 CCDC110 CCDC152 CCDC167 CCDC174 CCDC179 CCDC181 CCDC54 CCDC91 CCNA1 CCNB2 CCPG1 CCT2 CCT3 CCT6B CD52 CD59 CD63 CD68 CDC50A CDKL4 CDKN3 CDO1 CDV3 CENPW CEP152 CEP83 CETN1 CETN2 CETN3 CFAP144 CFAP263 CFAP36 CFAP97 CFDP1 CFL1 CHCHD2 CHCHD7 CHMP5 CHN1 CIAO2A CIB4 CIBAR1 CIMAP3 CIMIP4 CISD1 CKS1B CKS2 CLGN CLIC4 CLIP4 CLK4 CLPX CLU CLXN CMTM2 COA8 COPS4 COPS5 COPS9 COX5B COX6B1 COX6B2 COX7A2 COX7A2L COX7B2 COX7C COXFA4 CREM CRISP2 CRYAB CSDE1 CSF3R CSNK1A1 CSNK2B CT83 CUL3 CUTC CWC15 CWC25 CWC27 CYLC1 CYLC2 DAD1 DAZAP2 DBI DCAF12 DCTN6 DCUN1D1 DCUN1D4 DDX20 DDX25 DDX5 DEFB110 DEFB119 DEFB123 DERL2 DKKL1 DNAI7 DNAJA1 DNAJB11 DNAJB12 DNAJB4 DNAJB7 DNAJC15 DNAJC2 DNAJC21 DNAJC24 DNAJC5B DNAJC9 DPY30 DRC2 DRC9 DRG1 DSTN DYDC1 DYDC2 DYNC1I2 DYNLL1 DYNLL2 DYNLRB2 DYNLT1 DYNLT2B DYNLT3 EAPP EEA1 EEF1A1 EEF1B2 EEF1G EHBP1 EIF1 EIF1AX EIF2S2 EIF3E EIF3H EIF3I EIF3K EIF3M EIF4E EIF4G2 EIF5 EIF5A2 EIF6 ELOB ENO1 ERGIC2 ERH ERICH2 EXOSC8 FABP12 FABP3 FAIM2 FAM170A FAM204A FAM209A FAM216A FAM220A FAM229B FAM24A FAM76A FAM81B FANCD2OS FAR1 FATE1 FAU FBP1 FHL5 FILIP1L FKBP2 FKBP3 FMC1 FNDC8 FNTA FRG1 FSCN3 FSIP1 FTH1 FTL FUNDC2 FXR1 GABARAP GALNTL5 GARIN1A GARIN1B GARIN2 GDPD1 GFPT1 GGNBP2 GINM1 GK2 GKAP1 GLB1L GLUL GMFG GNAS GNG12 GNG5 GNL2 GOLGA4 GON7 GOSR1 GPI GPR18 GPX4 GSG1 GSK3B GSTM3 GSTO2 GTF2A1L GTF2H5 GTSF1 GTSF1L H1-7 H2AZ1 H2BC18 H3-3A H3-3B H3-5 HAT1 HDGFL1 HEMGN HINT1 HINT3 HMGB4 HMGN2 HNRNPA1 HNRNPA2B1 HNRNPC HNRNPK HPRT1 HSBP1 HSFY2 HSP90AA1 HSP90AB1 HSP90B1 HSPA13 HSPA1L HSPA4L HSPA5 HSPB9 HSPE1 HYPK IFT22 IFT52 IFT57 IFT74 IK ILF2 INSL6 INTS12 IQCF1 IQCF2 IQCF5 ISCU KATNA1 KCMF1 KGD4 KHDRBS3 KIF27 KIF2A KIF2B KIF3A KIF5C KLHDC2 KLHDC3 KLHL10 KLHL24 KNSTRN KPNA2 KRTCAP2 KTN1 LAMTOR5 LAPTM4A LAPTM4B LARP1B LDHB LDHC LELP1 LEMD1 LEO1 LGALS8 LGALSL LLPH LPIN1 LRRC18 LRRC51 LRRC57 LRRD1 LRRIQ1 LSM2 LSM3 LSM8 LUZP1 LYPLA1 LYRM2 LYRM7 LYZL1 LYZL4 LZTFL1 MAEL MAGOH MAP9 MEA1 MED29 MED7 MEIG1 METAP2 MFF MGST1 MICU3 MKRN1 MLEC MLF1 MLLT10 MLLT11 MNS1 MORF4L1 MORN2 MRFAP1L1 MRPL27 MRPL35 MRPL42 MRPL57 MRPS18C MRPS24 MRPS33 MS4A13 MS4A5 MTCH2 MYCBP MYL6 NACA NAP1L1 NDRG3 NDUFA1 NDUFA12 NDUFA2 NDUFA3 NDUFA5 NDUFA6 NDUFA8 NDUFAF3 NDUFB2 NDUFB3 NDUFB4 NDUFB8 NDUFB9 NDUFC1 NDUFS4 NDUFS5 NDUFV2 NIPAL3 NME5 NOAZFP NPM1 NRDC NSUN4 NT5C1B NUP42 NUP50 NUPR2 OAZ3 ODF1 ODF2 OR4M1 ORMDL2 OSBPL9 OSER1 OST4 OTUB2 OXCT2 PAFAH1B1 PAIP2 PALM2AKAP2 PAQR5 PARK7 PATE3 PCBP2 PCLAF PCMT1 PCNA PCYT1A PDCD5 PDCL2 PDHA2 PDIK1L PDILT PDZD9 PEBP1 PET100 PFDN4 PFDN5 PFN4 PGAM2 PGK2 PHF7 PHYHIPL PICALM PIGF PIGP PIH1D2 PKIB PLAAT5 PLCZ1 PLD1 PMFBP1 POLB POLR2I POMP PPDPF PPIA PPID PPIH PPIL6 PPM1A PPP1CC PPP1R2 PPP1R42 PPP2R3C PPP2R5C PPP3R2 PPWD1 PRDX1 PRKAR2A PRKCQ PRM1 PRM2 PRM3 PROCA1 PROK2 PRSS37 PRSS58 PSIP1 PSMA1 PSMA2 PSMA4 PSMA6 PSMB3 PSMB6 PSMB7 PSMC2 PSMD10 PSME1 PSME2 PSME3IP1 PSMF1 PSMG2 PTGES3 PTP4A1 PTRH2 PTTG1 QTRT1 RAB11A RABEPK RACK1 RAE1 RAMAC RAN RANBP9 RANGRF RAP1GDS1 RASSF8 RBBP4 RBM4B RBM5 RBMS2 RBX1 REEP6 RHOA RIIAD1 RNASE6 RNF133 RNF138 RNF139 RNF181 RNF38 RNMT ROMO1 ROPN1 ROPN1L RPGRIP1 RPL10 RPL10A RPL10L RPL11 RPL12 RPL13 RPL13A RPL14 RPL17 RPL19 RPL21 RPL22 RPL22L1 RPL23 RPL23A RPL24 RPL26 RPL26L1 RPL27 RPL27A RPL3 RPL30 RPL31 RPL32 RPL34 RPL35 RPL35A RPL36 RPL36A RPL36AL RPL37 RPL37A RPL38 RPL39 RPL4 RPL5 RPL6 RPL7 RPL9 RPLP1 RPN2 RPS11 RPS12 RPS13 RPS15 RPS15A RPS16 RPS17 RPS18 RPS19 RPS2 RPS20 RPS21 RPS23 RPS24 RPS25 RPS26 RPS27A RPS27L RPS28 RPS29 RPS3 RPS3A RPS4X RPS4Y1 RPS6 RPS7 RPS8 RSRC2 RTF1 RUFY3 RWDD1 S100A10 S100A11 S100A12 S100A2 S100A8 S100B S100G SAA4 SAMD13 SAP18 SARNP SCP2D1 SDHB SDHC SEC61G SELENOK SELENOS SELENOV SEM1 SERF1A SERF2 SERP1 SERP2 SF3B1 SF3B6 SH3BGRL3 SHCBP1L SKIC8 SKP1 SLF1 SLIRP SMCO2 SMCP SMIM11 SMIM7 SMKR1 SNRPB2 SNRPD1 SNRPD2 SNRPG SNX3 SOCS7 SOD1 SP140L SPA17 SPACA1 SPACA9 SPAG6 SPATA16 SPATA18 SPATA19 SPATA3 SPATA45 SPATA6 SPATA9 SPCS1 SPEM1 SPINK2 SPMIP10 SPRR3 SPRYD7 SPZ1 SRGN SRP54 SRP72 SRPK2 SRR SRSF7 SSMEM1 SSR3 SSRP1 SSX2IP ST6GALNAC2 STAM2 STAT4 STMN1 STT3B STX8 STYXL1 SUGCT SULT1A1 SUMO2 SVBP TAF10 TAF9 TAX1BP1 TBC1D21 TBCA TBPL1 TCEA2 TEKT1 TENT4B TES TEX26 TEX30 TEX35 TEX36 TEX47 TEX48 TFAM TFDP2 THTPA THUMPD3 TIMM8A TIMM8B TIMP2 TLCD3A TMA16 TMA7 TMBIM4 TMBIM6 TMCO2 TMCO5A TMEM202 TMEM217 TMEM258 TMSB10 TMSB4X TNP1 TNP2 TOMM20 TOMM7 TOMM70 TOPORS TOX4 TPPP2 TPT1 TRA2B TRAM1 TRDN TRIM13 TRIM33 TRIM36 TRIM59 TRMT10C TSACC TSG101 TSGA10 TSPAN16 TSPAN5 TSPAN6 TTLL9 TUBA1B TUT7 TXNDC17 TXNDC8 TXNL1 UBA3 UBA52 UBB UBC UBE2B UBE2C UBE2D2 UBE2D3 UBE2H UBE2J1 UBE2N UBE2R2 UBL5 UBTD2 UBXN4 UBXN8 UCHL3 UCHL5 UQCR10 UQCR11 UQCRB UQCRH USP12 USP15 USP50 UXT VDAC2 VDAC3 VGLL3 VTI1B WASHC3 WBP11 WBP2NL WDR53 YAE1 YBX1 YBX2 YBX3 YME1L1 YPEL2 YWHAQ YWHAZ ZFAND6 ZNF266 ZNF280B ZNF706 ZNRF2 ZRANB1

Column: Table_3.XLSX-Oocyte_genes-Gene
Caption: sample were retained. After that, we obtained 1,036 sperm genes and 2,584 oocyte genes (**Supplementary Table S3**)  Target genes presented in sperm and oocyte  Click here for additional data file
Genes (2145): AASDH ABCA4 ABCB10 ABCC4 ABCE1 ABCF2 ABCF3 ABHD10 ABHD17C ABHD3 ABI1 ABI3BP ABITRAM ABL1 ABLIM1 ABR ABRAXAS1 ACAD10 ACADSB ACAT2 ACBD3 ACCSL ACD ACOT11 ACSL3 ACSM3 ACTB ACTG1 ACTR3 ACTR8 ACVR1 ACVR1B ACVR2A ADAM10 ADAMTS18 ADCY3 ADD1 ADD3 ADIPOR1 ADORA2B AFAP1L2 AFDN AFF1 AFG2A AGBL2 AGMAT AGO2 AGPS AGTR1 AHCTF1 AHCYL1 AHSA1 AIMP2 AK4 AK5 AKAP11 AKAP8 AKAP9 AKIP1 AKIRIN2 AKTIP ALDH2 ALDH5A1 ALG13 ALG6 ALKBH2 ALMS1 AMFR AMOT AMPD3 ANAPC1 ANGEL1 ANGEL2 ANK3 ANKLE2 ANKRD12 ANKRD17 ANKRD40 ANKRD46 ANKS1B ANLN ANP32A ANP32E AP1AR AP1S2 AP3M1 AP4M1 APAF1 APBB2 APH1B API5 APIP ARCN1 ARF4 ARF5 ARF6 ARFGEF3 ARGLU1 ARHGAP11A ARHGAP12 ARHGAP17 ARHGAP25 ARHGAP35 ARHGEF28 ARID1A ARID2 ARID4A ARID5B ARIH1 ARL1 ARL13B ARL6IP1 ARL8B ARMC1 ARPP19 ARPP21 ASAP1 ASAP2 ASF1B ASH2L ASPHD1 ASPM ASRGL1 ATAD1 ATAD5 ATF2 ATF6 ATG12 ATG14 ATG3 ATG5 ATIC ATL2 ATP10D ATP11B ATP1B1 ATP2A2 ATP2B1 ATP5F1A ATP5MG ATP5MK ATP5PB ATP5PF ATP6AP1 ATP6V1B2 ATP6V1C1 ATRX ATXN3 ATXN7L1 AURKA AURKC AUTS2 AVL9 AZIN1 B3GALNT2 B3GNT9 BAG2 BANP BAZ1A BAZ1B BAZ2A BBS2 BCCIP BCL10 BCL2L10 BECN1 BEND4 BET1 BICC1 BICDL2 BIRC5 BIRC6 BLCAP BLM BLOC1S5 BMAL1 BMP6 BMPR1A BMPR1B BNIP1 BOC BORA BPGM BRCA2 BRD2 BRD4 BRD7 BRI3 BRMS1L BTBD10 BTF3 BTG1 BTG4 BYSL BZW1 BZW2 C1QBP CA14 CA9 CACHD1 CACNA2D1 CALM1 CAMKK2 CAND2 CAPN7 CAPZA1 CARM1 CARMIL1 CARMIL2 CASC3 CASP6 CASP8AP2 CAST CBFA2T2 CBFB CBLB CBLL1 CBR4 CCAR1 CCAR2 CCDC152 CCDC34 CCDC66 CCDC73 CCDC77 CCDC88A CCNA2 CCNB2 CCNE2 CCNG1 CCNH CCNI CCNQ CCNYL1 CCSER2 CCT3 CCT8 CCZ1 CD164 CD59 CD99L2 CDC20 CDC25C CDC27 CDC37 CDC40 CDC42SE2 CDC50A CDC5L CDC6 CDCA3 CDCA7L CDCA8 CDH1 CDH23 CDH3 CDK17 CDK2AP1 CDK2AP2 CDK4 CDK5R1 CDK7 CDK9 CDKL2 CDKN2A CDO1 CDV3 CDYL CEBPG CECR2 CELF1 CENPE CENPF CENPH CENPL CENPP CENPU CENPV CENPW CEP120 CEP135 CEP162 CEP164 CEP170 CEP192 CEP44 CEP57 CEP57L1 CEP76 CEP78 CEP95 CEPT1 CERS2 CERS5 CERT1 CETN2 CETN3 CFB CFDP1 CHCHD2 CHD4 CHEK1 CHERP CHL1 CHMP1B CHMP2A CHMP5 CHPT1 CHRNA3 CHRNA5 CHSY1 CHTF8 CHUK CIP2A CIRBP CKAP2 CKAP4 CKAP5 CKS1B CKS2 CLCC1 CLIC1 CLINT1 CLIP1 CLK2 CLK3 CLPX CLSTN1 CMTM3 CMTM4 CMTR1 CMYA5 CNEP1R1 CNN2 CNN3 CNNM2 CNOT2 CNOT6L CNOT7 COA7 COG5 COG6 COLEC12 COPA COPB1 COPG2 COQ10B COQ2 COQ6 COX6A1 COX7A2L CPEB1 CPEB3 CPEB4 CPNE2 CRBN CRCP CREBBP CRK CRKL CRLS1 CRNKL1 CRYBG3 CS CSDE1 CSE1L CSF1R CSGALNACT2 CSK CSNK1A1 CSNK1G3 CSNK2A1 CSNK2A2 CSNK2B CSPP1 CSRNP1 CSRP2 CSTB CSTF1 CSTF3 CTBP1 CTDSPL CTDSPL2 CTNNA1 CTNNAL1 CTNNB1 CTNND1 CTNS CTR9 CTSB CTSC CTSZ CTTN CUL4B CUL7 CUTA CUX2 CWC22 CWC25 CYB561D1 CYB5A CYB5B CYBRD1 CYFIP1 CYTH3 DAAM1 DARS1 DAZAP2 DAZL DBN1 DBT DBX1 DCAF1 DCAF12 DCAF4 DCAF7 DCK DCLK2 DCLRE1A DCLRE1C DCP1A DCUN1D4 DCUN1D5 DDB1 DDHD2 DDIT3 DDOST DDX21 DDX24 DDX25 DDX42 DDX55 DEGS1 DEK DENND10 DENND1C DENND4C DENND5A DERL1 DGKB DHX32 DHX36 DHX40 DIAPH1 DICER1 DIP2B DIRAS2 DKK2 DLG1 DLG5 DLGAP5 DLX6 DMAC2L DMTF1 DMWD DNAAF10 DNAH11 DNAI7 DNAJA1 DNAJA2 DNAJB11 DNAJB5 DNAJC16 DNAJC9 DNMBP DNMT1 DOC2A DOCK1 DOCK7 DOCK9 DOK4 DONSON DPF2 DPM1 DPP8 DPPA3 DPY30 DR1 DRC7 DROSHA DSCAML1 DSEL DSTN DTNB DUSP12 DUSP7 DUT DVL2 DYNC1I2 DYNC1LI1 DYNC1LI2 DYNC2I2 DYNLL2 DYRK1A E2F5 EAF1 EBF1 ECHDC1 ECHDC2 ECT2 EDEM2 EDEM3 EEA1 EEF1A1 EEF1E1 EEF2K EEIG2 EFCAB14 EFCAB9 EFEMP1 EFR3A EGLN3 EHMT1 EIF1 EIF1AX EIF2A EIF2AK1 EIF2AK2 EIF2AK4 EIF2S3 EIF3A EIF3E EIF3H EIF3L EIF3M EIF4A1 EIF4A2 EIF4E EIF4E1B EIF4EBP2 EIF4ENIF1 EIF4G2 EIF4G3 EIF5 EIF5A EIF5B ELAC2 ELAVL1 ELK1 ELK4 ELL3 ELOB ELOVL4 ELOVL5 ELOVL6 ELP4 EMC4 EME1 ENAH ENTPD5 ENTR1 ENY2 EP400 EPB41L2 EPB41L4B EPB41L5 EPC1 EPCAM EPSTI1 ERBIN ERMP1 ERRFI1 ESCO2 ESF1 ESPL1 ESRP1 ESRP2 ESRRA ETAA1 ETFA ETFBKMT ETV5 EXOC5 EXOSC3 EXOSC8 EXOSC9 EXT1 EXT2 EYA1 EYA3 EZR F3 FABP5 FAM107B FAM117B FAM120A FAM13C FAM149A FAM149B1 FAM161A FAM163A FAM168B FAM169A FAM184A FAM20B FAM76B FAM81B FAM8A1 FANCI FANCL FARP1 FARSB FBF1 FBLN5 FBXL14 FBXL19 FBXL20 FBXL4 FBXL5 FBXO11 FBXO15 FBXO21 FBXO3 FBXO30 FBXO32 FBXO33 FBXO43 FBXO45 FBXO5 FBXO9 FBXW11 FBXW7 FDX1 FEM1C FER FER1L5 FERMT2 FEZ2 FGF2 FH FHIP2A FKBP1A FKBP5 FNBP1L FNBP4 FNDC3B FOXE3 FOXJ3 FOXK2 FOXN3 FOXO1 FOXO3 FRAT1 FRAT2 FRYL FSTL1 FTSJ3 FURIN FYRD1 G3BP2 GAB1 GALNT11 GAN GAR1 GATAD2A GCA GCC2 GCH1 GCLC GDF9 GET4 GFI1 GFPT1 GGNBP2 GIGYF2 GINS2 GIPC2 GJC1 GKAP1 GLB1L GLCE GLE1 GLIS1 GLO1 GLS GLS2 GLT8D1 GLTP GLUD1 GLUL GMCL1 GMNN GMPR2 GNA11 GNAI1 GNB1 GNG12 GNL3 GNPDA2 GNPNAT1 GNPTAB GNPTG GNS GOLGA4 GOLGA7 GOLIM4 GOLM2 GOLPH3 GOLPH3L GOLT1B GOPC GORASP2 GOSR2 GPAA1 GPAT4 GPATCH1 GPATCH2 GPATCH8 GPBP1 GPC4 GPCPD1 GPM6B GPR151 GPR39 GPR61 GPT2 GRIP1 GRM8 GRPEL1 GRPEL2 GRSF1 GRTP1 GSK3B GSPT1 GSR GTF2A1 GTF2F2 GTF2H3 GTF3A GTF3C3 GTPBP4 GTSF1 H1-8 H2AX H3-3B HACD2 HACE1 HADH HAS2 HBEGF HBP1 HBS1L HCFC1 HDAC1 HDHD2 HENMT1 HERC1 HERPUD2 HEY1 HEY2 HIBADH HMBOX1 HMCN1 HMG20A HMGB1 HMGB2 HMGCS1 HMGN1 HMGN2 HMGN4 HMGXB4 HMMR HNRNPA1 HNRNPA3 HNRNPC HNRNPDL HNRNPF HNRNPH1 HNRNPH3 HNRNPK HNRNPL HNRNPR HNRNPU HNRNPUL1 HP1BP3 HPS3 HSBP1 HSP90AA1 HSP90AB1 HSP90B1 HSPA14 HSPA4L HSPE1 HTATIP2 HVCN1 HYCC2 IARS1 ICE2 IDE IFNGR1 IFRD1 IFT38 IFT88 IGF2BP3 IGF2R IGFBP7 IL23A ILDR1 ILF2 ILK ING3 INPP5B INPPL1 INSIG1 INSIG2 INTS9 IQCB1 IQGAP1 IRAG2 IREB2 IRF2BP1 IRF6 IRF8 ISL1 ISOC1 ITGA2 ITGAE ITGB1 ITGB1BP1 ITM2B ITPRID2 ITSN1 ITSN2 JAG1 JAK1 JARID2 JAZF1 JMJD4 JOSD1 KALRN KANK1 KANSL2 KAT6B KATNAL1 KBTBD2 KBTBD4 KBTBD7 KBTBD8 KCMF1 KCNA5 KCTD13 KCTD3 KCTD9 KDELR2 KDM1A KDM2A KDM4A KHDRBS1 KIAA0753 KIF15 KIF18A KIF20A KIF20B KIF23 KIF3A KIF4A KIF5B KIF5C KLF11 KLHDC2 KLHL25 KLHL27 KLHL5 KLHL8 KMT2C KMT2E KNG1 KPNA2 KPNA3 KPNA7 KRAS KRT5 LAMA5 LAMC1 LAMP2 LANCL1 LAPTM4A LARP4B LARP7 LATS2 LCA5 LCMT2 LCTL LDAF1 LEF1 LEO1 LETMD1 LGALS3 LHX2 LHX8 LIG1 LIG3 LIN7C LINGO2 LIX1 LMAN1 LMAN2 LMNB1 LMNB2 LNPEP LNX1 LNX2 LONP1 LONRF1 LPAR3 LPCAT3 LPIN2 LRBA LRIG1 LRIG3 LRP2BP LRRC42 LRRC59 LRRC8B LSM11 LSM14B LTBP3 LUC7L3 LYAR LYPLAL1 LYSMD4 MAD2L1 MAD2L1BP MAEL MAFG MAGI2 MAGOH MAK16 MAL2 MALT1 MAN2A1 MAP1LC3B MAP2K1 MAP3K1 MAP3K3 MAP4 MAP4K5 MAP6D1 MAPK4 MAPK8 MAPK8IP3 MAPRE1 MAPRE2 MARCKSL1 MARF1 MARVELD2 MAT2B MBD4 MCC MCF2 MCL1 MCM10 MCM4 MCM6 MCM7 MCMBP MCUB MDM4 ME2 MEA1 MEAF6 MED13L MED15 MED20 MED4 MEGF11 MELK MEST METTL23 METTL3 METTL6 METTL9 MFAP1 MFF MFSD6 MGST2 MIA2 MIA3 MICAL2 MID1 MIOS MKLN1 MKNK1 MKRN2 MLEC MLF1 MLH1 MLLT11 MMAA MNS1 MOB1A MOCS2 MOGAT1 MORC3 MORF4L1 MORF4L2 MORN4 MOSPD2 MPC1 MPHOSPH9 MPP7 MPZL3 MRM2 MRPL15 MRPL18 MRPL19 MRPL49 MRPS10 MRPS16 MRPS18C MRPS35 MRTFA MSANTD4 MSH6 MSI1 MSL3 MSMO1 MSN MSX1 MTAP MTDH MTERF3 MTF2 MTFR1 MTFR1L MTHFD1 MTIF3 MTMR12 MTMR2 MTMR3 MTPAP MXI1 MYADM MYBBP1A MYF5 MYH2 MYH3 MYL12A MYLIP MYNN MYO19 MYO1B MYO5B MYO6 N4BP2L2 NAA15 NAA20 NAA30 NAA35 NAA50 NADK NADK2 NAE1 NAF1 NAMPT NANOS1 NAP1L1 NAPEPLD NASP NAV2 NBR1 NCAPG NCBP1 NCBP2 NCKAP1 NCOA1 NCOA2 NCOA3 NCOA4 NCOA5 NCOA6 NCOR1 NCR3LG1 NDRG3 NDUFAF1 NDUFB6 NEDD1 NEDD4L NEIL3 NEK7 NELFCD NEMF NEMP1 NETO2 NFATC3 NFKBIE NFRKB NFU1 NFYB NGDN NGLY1 NHSL1 NID2 NIFK NIPBL NIT1 NKIRAS2 NKX3-1 NLK NLRP8 NLRP9 NMD3 NME2 NME7 NOAZFP NOB1 NOL9 NOLC1 NOP58 NPAS3 NPC1 NPLOC4 NPM1 NPRL3 NPTN NR2C1 NR3C2 NRAS NRDC NRG3 NRIP3 NRSN1 NRXN1 NSA2 NSD2 NSF NSG1 NSMCE4A NSUN5 NTAQ1 NUBP1 NUDCD1 NUDT11 NUDT21 NUDT4 NUDT6 NUDT9 NUFIP2 NUMB NUP107 NUP133 NUP153 NUP155 NUP160 NUP35 NUP37 NUP43 NUP58 NUP88 NUP98 OAZ1 OCIAD1 OCLN ODC1 OOEP OOSP1 OPA1 OR4S1 ORC2 ORC5 ORC6 OSBPL10 OSBPL1A OSBPL8 OSBPL9 OSGIN2 OSMR OSTC OSTF1 OTUD3 OTUD4 OXA1L OXSR1 P4HB PABPC4 PABPN1 PAFAH1B2 PAIP1 PAK4 PALB2 PALS1 PAN2 PAN3 PANX1 PAPOLA PAPOLG PAQR7 PARG PARL PARN PARP1 PARP12 PARP16 PATJ PAWR PAXIP1 PBK PBRM1 PBX3 PCBP1 PCBP2 PCGF5 PCGF6 PCMTD1 PCNA PCNP PCOLCE PDCD2L PDE3B PDE6A PDE8A PDE8B PDHA1 PDIA4 PDIA5 PDIA6 PDK1 PDK3 PDLIM1 PDS5B PDSS1 PDXDC1 PDZD9 PELI1 PEX10 PEX12 PEX2 PEX5L PFDN2 PFKFB2 PGAM5 PGGT1B PGM2 PGM2L1 PGRMC2 PHAX PHF10 PHF11 PHF13 PHF20 PHLPP2 PHOSPHO2 PHTF1 PHYHIPL PIAS1 PIAS2 PICALM PIGW PIGY PIK3R1 PILRA PIP5K1C PKD1L3 PKNOX1 PLA2G10 PLAA PLAGL1 PLAUR PLCH1 PLCL2 PLEK2 PLEKHA1 PLEKHA3 PLEKHA7 PLEKHB2 PLEKHF2 PLEKHG1 PLEKHG7 PLEKHH3 PLIN2 PLPP1 PLS1 PMCH PMP22 PNLDC1 PNO1 PNRC2 POC1B POC5 POFUT2 POGK POGZ POLB POLDIP3 POLE2 POLE4 POLG POLR1B POLR1C POLR2C POLR2H POLR2J POLR3GL POLR3K POMP POU5F1 PPA1 PPARGC1A PPEF2 PPFIA1 PPFIBP2 PPIG PPIH PPIL4 PPIP5K2 PPL PPM1A PPM1B PPM1E PPME1 PPP1CB PPP1CC PPP1R12A PPP1R12C PPP1R14C PPP1R2 PPP1R35 PPP2CA PPP2R1B PPP2R5A PPP2R5C PPP2R5E PPP4C PPP4R1 PPP4R2 PPP4R3B PPP6C PPTC7 PPWD1 PRC1 PRDM13 PRDM2 PRELID3A PRG4 PRICKLE1 PRIMPOL PRKACB PRKAR1A PRKAR2A PRKCH PRKD3 PRKRA PRMT9 PROSER1 PROX2 PRPS2 PRR14L PRR7 PRRC1 PRRC2A PRRC2C PRSS23 PRUNE2 PSAP PSIP1 PSMA5 PSMB2 PSMC5 PSMD1 PSMD11 PSMD12 PSMD3 PSMD9 PSME4 PSMG1 PSPC1 PSPH PTAR1 PTGDR2 PTGES3 PTP4A2 PTPN11 PTPN13 PTPN3 PTPRG PTRHD1 PTTG1 PWP1 PXK QPCTL QRSL1 QSER1 R3HDM2 RAB10 RAB11A RAB15 RAB1A RAB21 RAB22A RAB28 RAB2A RAB30 RAB5B RAB6A RAB7A RABGAP1 RABGEF1 RAC1 RACGAP1 RAD1 RAD17 RAD21 RAD23A RAD23B RAD50 RAD51 RAD51AP1 RAD51C RAD9A RAE1 RAF1 RAI14 RALA RALB RALGAPB RALGPS2 RAN RANBP2 RANBP9 RAP1A RAP1B RAP2A RAP2C RAPGEF4 RARS2 RASA1 RASAL2 RB1CC1 RBBP4 RBBP8 RBL2 RBM17 RBM38 RBM4 RBM45 RBM4B RBM6 RBMS1 RBPMS RBPMS2 RCAN3 RCHY1 RCN2 RCOR2 RDH11 RDX RECQL REPS1 RER1 RERE RETSAT REV1 REV3L REXO2 RFC4 RFC5 RFX7 RFXANK RGS16 RHEB RHOA RHOBTB1 RHOF RHOQ RHOT1 RIC3 RICTOR RIIAD1 RIMS2 RIOK1 RIOK3 RIOX1 RIOX2 RIPK1 RIT1 RNF10 RNF114 RNF115 RNF13 RNF14 RNF145 RNF148 RNF149 RNF169 RNF19B RNF2 RNF207 RNF34 RNF38 RNF40 RNF8 RNFT1 RNPC3 ROBO1 RPA2 RPAIN RPGRIP1 RPIA RPL11 RPL12 RPL15 RPL21 RPL26L1 RPL27 RPL28 RPL35A RPL4 RPL5 RPL7A RPL7L1 RPLP0 RPN1 RPS13 RPS14 RPS2 RPS20 RPS21 RPS24 RPS27A RPS28 RPS3 RPUSD3 RRAGC RRAS2 RRM1 RRN3 RRP15 RSL1D1 RSPRY1 RSU1 RTCA RTF1 RUBCNL RUMY1 RWDD4 RYBP RYK RYR3 S100PBP SACM1L SAE1 SALL4 SAMD4A SAMD8 SAP30 SAP30BP SAP30L SAR1A SARNP SASS6 SAXO1 SCAF11 SCAF8 SCCPDH SCFD1 SCLT1 SCN5A SCN8A SCRG1 SCYL2 SCYL3 SDCBP SDCCAG8 SEC13 SEC16B SEC22B SEC22C SEC23A SEC23B SEC31A SEC61A1 SEC61A2 SEC61B SEC62 SEC63 SEH1L SELENBP1 SELENOP SEMA4D SENP2 SENP6 SEPHS2 SERINC3 SERINC5 SERP1 SESN2 SESN3 SET SETD3 SETD6 SETDB1 SETX SF1 SF3A3 SF3B1 SF3B2 SFI1 SFPQ SFRP1 SFT2D1 SGMS2 SGO1 SGTB SH3BGRL2 SH3KBP1 SHC1 SHCBP1 SHISAL2B SHMT1 SIAH2 SIN3A SIPA1L2 SIRAL1 SKP1 SKP2 SLA2 SLAIN1 SLBP SLC12A5 SLC15A4 SLC16A1 SLC16A11 SLC18A2 SLC19A2 SLC1A5 SLC20A1 SLC25A13 SLC25A16 SLC25A21 SLC25A26 SLC25A30 SLC25A36 SLC25A44 SLC25A51 SLC30A9 SLC31A2 SLC35A1 SLC35A3 SLC35D1 SLC35E3 SLC36A1 SLC39A10 SLC39A12 SLC3A1 SLC41A2 SLC44A5 SLC5A1 SLC6A8 SLC75A1 SLC7A2 SLC7A6OS SLC7A7 SLX1A SMAD1 SMAD2 SMAD5 SMAGP SMARCA5 SMARCC2 SMC1B SMC2 SMC3 SMC4 SMC6 SMNDC1 SNAP23 SNAP29 SNAPIN SNF8 SNRPD3 SNRPE SNRPF SNRPG SNTB1 SNTB2 SNU13 SNW1 SNX16 SNX25 SNX27 SOAT1 SOD1 SON SORBS2 SORL1 SOS1 SOX30 SP140L SPAG9 SPATS2 SPCS2 SPCS3 SPDYA SPECC1L SPG21 SPIRE1 SPON1 SPP1 SPPL2B SPRY1 SPRYD4 SPRYD7 SPTBN1 SPTLC1 SQSTM1 SREK1 SREK1IP1 SRP14 SRP19 SRP72 SRPK1 SRPK2 SRPX SRR SRRD SRRM2 SRSF11 SRSF2 SRSF4 SRSF7 SRSF9 SS18 SSB SSH2 SSR3 SSX2IP ST13 ST3GAL6 STAG1 STAR STAT3 STAU1 STIL STK35 STK39 STK4 STMP1 STRAP STRBP STRN STRN3 STT3B STX18 STX7 STXBP1 SUB1 SUCLG2 SUDS3 SUGT1 SUN2 SUPT16H SUPT20H SUPV3L1 SURF1 SURF4 SUV39H2 SVIL SWAP70 SYCP3 SYNCRIP SYNE1 SYNE2 SYPL1 SYTL2 SYVN1 TACC3 TADA2A TADA2B TAF12 TAF15 TAF1A TAF1D TAF2 TAF5 TANK TAOK1 TAOK3 TAP1 TASOR TAX1BP1 TBC1D14 TBC1D15 TBC1D23 TBC1D31 TBCC TBCE TBL1XR1 TBPL1 TC2N TCEA1 TCF7 TCP1 TCTN1 TDRD7 TECTB TENT2 TENT4A TENT5B TENT5C TESC TESK2 TET2 TET3 TEX10 TEX2 TEX9 TFAP2B TFB1M TFB2M TFG TFRC TG THAP5 THAP9 THOC1 THOC2 THOC3 THOC7 THUMPD2 THYN1 TIMM21 TIMM8A TIMM8B TIMP3 TINF2 TIPARP TIPE1 TIPIN TIPRL TJP1 TKTL1 TLCD1 TLK2 TM7SF2 TM7SF3 TM9SF2 TM9SF3 TMBIM4 TMCC1 TMCC3 TMED10 TMED4 TMED6 TMED7 TMEM109 TMEM128 TMEM131 TMEM131L TMEM14C TMEM181 TMEM184C TMEM233 TMEM242 TMEM39A TMEM50B TMEM59 TMEM60 TMEM68 TMEM87A TMEM94 TMEM9B TMOD1 TMOD3 TMPO TMSB4X TMTC2 TMX2 TMX3 TNFRSF10A TNPO1 TNRC18 TNRC6A TNRC6B TOMM20 TOMM20L TOMM22 TOMM6 TOP1 TOP2A TOP2B TOPORS TOR1A TOR1B TOR2A TP53BP1 TP53BP2 TP53I13 TP53I3 TP53INP1 TP63 TPD52L2 TPK1 TPP2 TPR TPX2 TRA2A TRAF3IP3 TRAFD1 TRAK2 TRAM1 TRAPPC2 TRAPPC3 TRIM13 TRIM24 TRIM33 TRIM36 TRIM37 TRIM49 TRIM59 TRIM64 TRIM65 TRIM8 TRIP11 TRIP12 TRMT11 TRMT112 TRMT2A TRMT6 TRNT1 TRO TROAP TRPT1 TSC22D2 TSEN34 TSLIG1 TSPAN3 TSPAN5 TSPAN7 TTC16 TTC19 TTC24 TTC27 TTC28 TTC3 TTC32 TTC4 TTC5 TTC9C TTI2 TTK TTN TUB TUBA1A TUBA1C TUBE1 TUBG2 TUBGCP4 TUFT1 TVP23A TWF1 TXNDC11 TXNDC5 TXNDC9 TXNL1 TXNRD1 TYMS TYW1 UACA UBA1 UBAP1 UBASH3B UBB UBC UBE2D2 UBE2D3 UBE2E1 UBE2H UBE2I UBE2K UBE2N UBE2O UBE2Q1 UBE2V1 UBE2Z UBE4A UBIAD1 UBL3 UBN1 UBXN2B UBXN4 UFL1 UGDH UGP2 UHRF1 UHRF2 UNC119 UNC13C UNC50 UNC5D UNG UPF1 UPF3A UQCRC2 UQCRH USP1 USP15 USP2 USP22 USP25 USP28 USP31 USP32 USP33 USP34 USP35 USP36 USP37 USP44 USP46 USP48 USP53 USP6NL USP7 USP8 UTP14A UTP18 UXT VAMP3 VANGL1 VAPA VCF1 VCL VDAC1 VEZF1 VGLL4 VPS13B VPS16 VPS26A VPS35 VPS37A VPS37B VPS50 VPS54 VPS72 VPS8 VRK2 VTI1B WAC WAPL WASF2 WASF3 WASL WBP2 WBP4 WDFY1 WDR12 WDR19 WDR20 WDR26 WDR3 WDR31 WDR38 WDR47 WDR48 WDR55 WDR75 WDR76 WDR83 WDSUB1 WEE2 WIZ WLS WNT5A WSB1 WSB2 WTAP XPC XPO4 XPOT XPR1 XRCC2 YAF2 YBX1 YBX2 YES1 YIPF2 YIPF3 YIPF5 YME1L1 YPEL2 YPEL5 YTHDF1 YTHDF3 YWHAB YWHAE YWHAG YWHAH YWHAZ ZAR1 ZAR1L ZBTB11 ZBTB2 ZBTB43 ZBTB5 ZC2HC1A ZC3H14 ZC3HAV1 ZCCHC14 ZCCHC17 ZCCHC3 ZDHHC3 ZDHHC7 ZFAND5 ZFAND6 ZFP36L1 ZFP91 ZFR ZFX ZFYVE1 ZMPSTE24 ZMYND11 ZMYND8 ZNF106 ZNF143 ZNF177 ZNF197 ZNF208 ZNF215 ZNF235 ZNF24 ZNF266 ZNF277 ZNF280D ZNF292 ZNF354A ZNF415 ZNF43 ZNF436 ZNF462 ZNF547 ZNF621 ZNF664 ZNF706 ZNF750 ZNF79 ZNF830 ZNRD2 ZNRF2 ZP2 ZP4 ZRANB3 ZSCAN26 ZSWIM8 ZUP1 ZW10

Column: Table_3.XLSX-Genes_presented_in_sperm-SYMBOL
Caption: sample were retained. After that, we obtained 1,036 sperm genes and 2,584 oocyte genes (**Supplementary Table S3**)  Target genes presented in sperm and oocyte  Click here for additional data file
Genes (132): ACOT11 ACRV1 AGFG1 APOO ARL14EP ARL14EPL ARPC2 ARPP19 ARRDC4 ASB8 ATAD1 ATOX1 ATP6V1C1 ATP6V1F BAG1 BCL2L14 BNIP3L BRI3BP BRK1 BTG1 BZW1 CA2 CABYR CALCOCO2 CALM3 CALR CAPNS1 CAPZA1 CAPZB CCT3 CDO1 CDV3 CFL1 CHCHD2 CIB4 COX7A2L CSDE1 CWC25 DAZAP2 DCAF12 DKKL1 DNAJC24 DRG1 DYNLL1 DYNLL2 DYNLT3 EAPP EHBP1 EIF1 EIF4G2 EIF5 EIF6 ENO1 FAIM2 FAR1 FNDC8 FNTA FTH1 FXR1 GABARAP GARIN1B GLUL GNAS GON7 GPI GSG1 GTF2H5 H2AZ1 HDGFL1 HPRT1 HSP90B1 HSPA1L ILF2 KLHDC3 LAPTM4B LSM2 MEA1 MLLT11 MRFAP1L1 MRPL57 MTCH2 NDRG3 ORMDL2 OTUB2 PAIP2 PEBP1 PFDN5 PHF7 PPP2R5C PRDX1 PRM1 PROCA1 PSMB7 PSME3IP1 RBX1 REEP6 RNF38 RPL10 RPL35 RTF1 S100A11 S100B SAA4 SAP18 SDHB SELENOK SELENOS SERF2 SF3B1 SMCP SP140L SPACA9 SPINK2 SRP72 SSR3 SSRP1 ST6GALNAC2 SUMO2 TEX35 THTPA TIMM8B TMBIM4 TMBIM6 TOMM20 TSPAN5 UBA52 UBE2N UQCR11 USP12 WBP2NL YBX2 ZNF706

Column: Table_3.XLSX-Genes_presented_in_oocyte-Gene
Caption: sample were retained. After that, we obtained 1,036 sperm genes and 2,584 oocyte genes (**Supplementary Table S3**)  Target genes presented in sperm and oocyte  Click here for additional data file
Genes (621): ABCA4 ABCE1 ABCF2 ABCF3 ABITRAM ABR ACAD10 ACADSB ACBD3 ACOT11 ACTB ACTR3 ACVR1 ACVR2A ADORA2B AHCTF1 AHCYL1 AHSA1 AK4 AKIP1 ALDH5A1 ALKBH2 ANGEL1 ANGEL2 ANK3 ANKRD12 ANKRD17 ANKRD40 ANP32A API5 ARF5 ARHGAP17 ARHGAP25 ARHGAP35 ARIH1 ARMC1 ARPP19 ARPP21 ASAP1 ASF1B ATAD1 ATF6 ATG14 ATP11B ATP2A2 ATP6AP1 ATP6V1B2 ATP6V1C1 ATXN7L1 BAG2 BAZ1B BAZ2A BIRC5 BLCAP BMP6 BMPR1A BMPR1B BNIP1 BTG1 BYSL BZW1 CA14 CAPZA1 CASC3 CAST CBFA2T2 CBLB CBLL1 CBR4 CCDC77 CCNG1 CCT3 CDC27 CDC40 CDC42SE2 CDCA7L CDCA8 CDH23 CDH3 CDK2AP1 CDK2AP2 CDK9 CDO1 CDV3 CDYL CEBPG CELF1 CENPE CERS2 CERS5 CHCHD2 CHD4 CHPT1 CHTF8 CIRBP CLIP1 CLK2 CLK3 CLSTN1 CMTM3 CMTM4 CNNM2 COLEC12 COPA COX7A2L CPEB3 CPNE2 CRK CS CSDE1 CSF1R CSGALNACT2 CSK CSNK1G3 CSNK2A2 CSTB CSTF1 CTNNA1 CTNND1 CTNS CTSB CUX2 CWC25 CYB5A DAAM1 DAZAP2 DAZL DBN1 DBX1 DCAF12 DCAF7 DCK DCP1A DDB1 DEK DENND10 DENND4C DIP2B DIRAS2 DLG5 DLGAP5 DMTF1 DNAAF10 DNAJC16 DNMBP DNMT1 DOC2A DOCK1 DOK4 DPF2 DPPA3 DR1 DUSP7 DYNLL2 ECHDC1 ECHDC2 EEF2K EIF1 EIF2AK1 EIF4A1 EIF4A2 EIF4EBP2 EIF4G2 EIF5 EIF5A ELAC2 ELAVL1 ELK1 ELP4 EME1 ENTR1 EP400 ERRFI1 ESRP2 ESRRA ETV5 EXT2 EZR F3 FAM107B FAM168B FAM20B FARP1 FBF1 FBLN5 FBXL14 FBXO21 FBXO3 FER FGF2 FKBP1A FKBP5 FNBP1L FSTL1 G3BP2 GAB1 GAN GFI1 GIGYF2 GINS2 GLCE GLS2 GLUD1 GLUL GNB1 GNPTAB GNPTG GNS GOLM2 GOLPH3 GOLPH3L GOSR2 GPM6B GPR61 GPT2 GRPEL1 GRPEL2 GRSF1 GTF2F2 H2AX HADH HBEGF HBP1 HDAC1 HEY2 HMBOX1 HMG20A HMGXB4 HNRNPUL1 HP1BP3 HSP90B1 IFT38 IGF2R ILF2 ILK INPP5B INPPL1 INSIG1 INTS9 IQGAP1 IREB2 IRF6 IRF8 JAG1 JAK1 JARID2 JOSD1 KANSL2 KBTBD2 KBTBD4 KCNA5 KCTD13 KCTD9 KIF18A KIF5B KLF11 KLHL25 KLHL8 LANCL1 LATS2 LETMD1 LHX2 LIG1 LIN7C LIX1 LMAN2 LNX2 LONP1 LPCAT3 LTBP3 LYPLAL1 MAD2L1BP MAFG MAP1LC3B MAP2K1 MAP6D1 MAPK8 MAPK8IP3 MCC MCL1 MEA1 MEAF6 MED20 MELK MEST METTL9 MFSD6 MIA3 MICAL2 MKNK1 MLLT11 MOCS2 MORC3 MORN4 MPP7 MPZL3 MRPL49 MRPS10 MSN MSX1 MTAP MTFR1 MTIF3 MTMR2 MTMR3 MXI1 MYADM MYLIP MYO1B NAA15 NAA50 NADK NCOA4 NCOA5 NDRG3 NDUFAF1 NEDD4L NFU1 NKIRAS2 NLK NLRP9 NMD3 NOB1 NPC1 NPLOC4 NRAS NRIP3 NRSN1 NUDCD1 NUDT4 NUP43 OAZ1 ORC2 OSBPL10 P4HB PABPC4 PABPN1 PAFAH1B2 PALS1 PAN2 PAPOLA PAPOLG PARG PARN PARP16 PCMTD1 PCNP PDE3B PDE8A PDHA1 PDK3 PDS5B PDXDC1 PEX10 PEX12 PEX2 PFKFB2 PGAM5 PGRMC2 PHF11 PHF13 PHF20 PILRA PIP5K1C PKNOX1 PLCL2 PLEK2 PLEKHA1 PLEKHB2 PMP22 PNRC2 POGK POGZ POLDIP3 POLG POLR1C POLR2C POLR2J POLR3GL PPIL4 PPIP5K2 PPP1R14C PPP2R5C PPP4C PRICKLE1 PRKACB PRKAR1A PRKRA PRSS23 PSMB2 PSMD3 PSME4 PTP4A2 QRSL1 R3HDM2 RAB10 RAB15 RAB22A RAB28 RAB2A RAB30 RAB5B RAB6A RABGAP1 RAD23A RAD23B RAD51AP1 RAD9A RAF1 RAI14 RALB RALGAPB RAP2A RAP2C RBL2 RBM4 RCAN3 RDX RER1 RETSAT RFC5 RFX7 RFXANK RGS16 RHOF RHOT1 RIC3 RICTOR RIMS2 RIPK1 RIT1 RNF10 RNF114 RNF145 RNF149 RNF207 RNF34 RNF38 RPIA RPL15 RPN1 RRAGC RRAS2 RRN3 RSPRY1 RTF1 RYK SACM1L SAE1 SAP30BP SCN5A SCYL3 SDCBP SEC16B SEC23A SEC61A2 SEH1L SEMA4D SENP2 SETD6 SF1 SF3A3 SF3B1 SFPQ SFRP1 SHC1 SHMT1 SIN3A SLA2 SLC12A5 SLC16A1 SLC1A5 SLC25A13 SLC25A26 SLC25A30 SLC25A44 SLC31A2 SLC35A1 SLC3A1 SLC6A8 SLC75A1 SLC7A6OS SMAD2 SMAD5 SMAGP SMARCA5 SMARCC2 SNW1 SNX16 SNX25 SORBS2 SORL1 SP140L SPATS2 SPON1 SPRYD4 SPTBN1 SQSTM1 SRP72 SRSF2 SS18 SSR3 ST13 ST3GAL6 STAR STAT3 STK39 STK4 STRAP STRN3 STX18 STX7 STXBP1 SUN2 SUPT16H SWAP70 TADA2A TAP1 TBC1D14 TBCE TCF7 TECTB TENT4A TENT5B TEX9 TFB1M TIMM21 TIMM8B TIMP3 TIPE1 TIPIN TJP1 TKTL1 TLK2 TM7SF3 TM9SF3 TMBIM4 TMCC1 TMCC3 TMEM109 TMEM128 TMEM14C TMEM242 TMEM50B TMEM68 TMEM87A TMEM9B TMOD1 TMX2 TMX3 TNPO1 TNRC6B TOMM20 TOR1A TOR2A TPD52L2 TPK1 TRAPPC3 TRMT112 TRMT2A TRNT1 TSC22D2 TSEN34 TSLIG1 TSPAN5 TSPAN7 TTC16 TTC19 TTC3 TTC4 TTC5 TUFT1 TXNRD1 UBAP1 UBE2N UBE2Q1 UBE2V1 UBE2Z UBN1 UHRF1 UNC119 UNG UPF3A USP22 USP46 VAMP3 VCL VDAC1 VEZF1 VGLL4 VPS16 WASF2 WASF3 WDR20 WDR48 WDR75 WDR83 WIZ WSB2 WTAP XRCC2 YBX2 YES1 YIPF2 YIPF5 YTHDF3 YWHAB YWHAE ZAR1 ZCCHC17 ZCCHC3 ZDHHC3 ZFP36L1 ZFR ZFX ZFYVE1 ZMYND11 ZMYND8 ZNF177 ZNF706 ZNF750

Column: Table_2.XLSX-DE_m_fragments_Fresh_vsFrozen-Annotated_gene
Caption: least in 2 samples, we identified a total of 210 known miRNA in cattle (**Supplementary Table S2**)  The expression profiles of sperm miRNAs and mRNA fragments  Click here for additional data file
Genes (248): ABCC9 ADGRA3 ANO10 ARF5 ASPHD2 ATP6V0A2 ATPSCKMT AZU1 BBS9 BCAN BCAS2 BCL2 BLOC1S1 BMPER C2CD2 CAB39L CADM1 CAPN3 CARMIL1 CASK CBR4 CCAR1 CCDC63 CCIN CCNI CCNO CDC42BPA CDCA3 CDK10 CDO1 CEP128 CIAO1 CKMT1B CLCN2 CLINT1 CNTN2 COMT CORIN CRYGN CSN2 CSNK1D CSPP1 CTBP2 DCDC1 DDIT3 DGKH DHPS DNAJC25 DNAJC4 DOCK2 DOCK4 DPF3 DTNBP1 DYNC1I1 EDN3 EEF1AKMT2 EFCAB6 EIF1 EIF3F ELFN1 ENO3 EPYC ERH EVI5 EXOC4 EXOC6B FAM133B FAM13C FANCL FGF14 FTO GABRA2 GABRB3 GADL1 GALC GARIN2 GGA3 GLCCI1 GPAT3 GPC6 GRIN2B GTF2A1 GTF2E1 GTF3C4 GUCA1B GZMK HDAC9 HELB HEXD HHAT HS6ST3 HSD11B1L ICAM3 IFITM2 IL1R1 INTS4 ITSN1 IVNS1ABP JAML JCHAIN KANSL1L KCND2 KCNMB4 KCTD9 KIF26B KLHL24 LIPA LMAN2L LONP2 LPAR3 LRCH3 LRRC20 LVRN MAF MAGED1 MAMDC2 MAML2 MAML3 MANBA MAST4 MBOAT2 MCF2L2 MED13L MEI4 MESD MEX3B MIPEP MLH1 MMS22L MORN1 MRPL38 MSI2 MSL2 MYCT1 NCK2 NDST4 NDUFAF2 NECTIN1 NGB NIPBL NKAPL NODAL NOS1AP NR2F2 NTF4 NUDT16L1 NUP88 NXN ODAD2 PAXIP1 PCP4 PERP PHLPP1 PIGN PIGU PLBD2 PLEKHF2 PLXDC2 PLXNC1 PNKD PPM1A PPM1L PPP1R12B PPP6R3 PRIM2 PRKCQ PRSS1 PRTFDC1 PSD3 PSMB6 PSMD12 PSPC1 PTPN14 PTPRD PTPRG RAB19 RAET1L RANBP17 RASD1 RBFOX2 RCN1 RFC2 RHBDD1 S100A14 SCNN1G SDK1 SEMA3A SETMAR SGTB SHANK2 SHISA9 SLC10A2 SLC10A6 SLC25A21 SLC26A2 SLC35C1 SLC5A4 SLC9A3 SLIT1 SMIM2 SOCS6 SORBS1 SORCS1 SOX5 SPAG1 SPAG16 SPATA17 SPSB4 SRBD1 STMN2 STRBP SULT1C3 SUSD6 SYNPO2 TBC1D1 TBC1D16 TBCD TENM2 TEX261 TGFBR1 TIA1 TLCD3A TM9SF4 TMEM132D TMEM134 TMEM203 TMEM212 TMEM39B TMEM53 TMEM67 TNP1 TP53 TRA2A TREM1 TRPM3 TSPAN16 TTL UBL4B UBXN10 UGT8 USP47 VPS26B WDTC1 ZBTB20 ZFP2 ZNF423 ZNF548 ZNF683
